Paper: PMC11963707
Gene lists read by software from the paper's tables and supplementary files (Rummagene). Names were converted to human gene symbols, whatever the organism studied; row order is not kept.

Column: 12866_2025_Article_3893.nxml-Table_1-Gene
Genes (9): BDNF, TDO2, TPH1, IDO2, AADAT, IDO1, GRIN2B, KYAT3, GRIN2A
